Source: Rummagene, which extracts columns of genes from supplementary tables. Genes are given as human symbols even where the study used another organism, and not in the table's order.

Genes (20): CSNK1A1, HNRNPA2B1, RPS7, HNRNPH1, TUBB4B, SFPQ, MTHFD1, EEF1G, EEF2, RPS5, NOLC1, FMR1, DKC1, RPL7A, DAZAP1, RPS3, DDX17, AP2A2, RPS4X, RPS2
Column: v1.xml-Table_1-Human_Ortholog

Paper: PMC4768487
